Source: Rummagene, which extracts columns of genes from supplementary tables. Genes are given as human symbols even where the study used another organism, and not in the table's order.

Genes (15): ACTB, CDH1, CLDN1, CXCR4, EEF2, FOXP3, IL10, IL22, MUC2, SNAI1, SNAI2, TGFB1, TNF, TWIST1, VIM
Column: ADVS-11-2304716-s001.pdf-0-Gene

Genes (10): ACTB, CLDN1, ITGA2, ITGA6, ITGB1, MMP9, NT5E, PGP, TFF3, TIMP1
Column: ADVS-11-2304716-s001.pdf-1-Gene

Paper: PMC10987129
